Paper: PMC7461505
Source: Rummagene, which extracts columns of genes from supplementary tables. Genes are given as human symbols even where the study used another organism, and not in the table's order.

Column: ijms-21-05833.nxml--Gene
Caption: (15 s) and extension at 72 °C (10 s). Gene expression primers were pre-designed (**Table 1**)  Pre-designed primers (Sigma-Aldrich; Milan, Italy) for qPCR analysis of genes encoding for the different isoforms of α (1 and 3) and β (1, 2 and 3) subunits of the Na+/K+ ATPaseACTBATP1A1ATP1A3ATP1B1ATP1B2ATP1B3
Genes (6): ATP1B2, ATP1A1, ATP1B1, ATP1A3, ACTB, ATP1B3
